Paper: PMC12781363
Gene lists read by software from the paper's tables and supplementary files (Rummagene). Names were converted to human gene symbols, whatever the organism studied; row order is not kept.

Column: 12711_2025_1017_MOESM4_ESM.xlsx-Sheet1-Unnamed_4
Genes (87): ADAMTS3, ADAMTSL3, ADO, AFDN, AFG1L, ANKRD17, AP3B1, AP3B2, ARMC2, ARSB, ASCC2, BEND3, BNC1, BTBD1, C15orf40, C5orf15, CABP7, CDKL3, COX18, CPEB1, CSN2, CSN3, CTDP1, CTNNA3, DACT2, EFL1, EGR2, FDCSP, FOXO3, FRMD1, FSD2, GC, GRSF1, HDGFL3, HOMER2, HORMAD2, IL16, ITFG1, JMJD1C, LHFPL2, LIF, MOB1B, MTMR3, NETO2, NF2, NPFFR2, NR2E1, NRBF2, ODAM, OSM, OSTM1, OTP, PCSK6, PDE8A, PDE8B, PDSS2, PHKB, PPP2CA, REEP3, RPS17, RUFY3, SAXO2, SCAMP1, SCML4, SEC63, SESN1, SH3GL3, SKP1, SLC4A4, SMOC2, SNRPA1, SNX3, SOBP, STARD5, STATH, TBCA, TCF7, TM6SF1, TMC3, TMPRSS11D, UBE2B, UQCR10, VDAC1, WHAMM, XTBD1, ZBTB7C, ZMAT5
